Paper: PMC8261504 (part 71 of 183)
Source: Rummagene, which extracts columns of genes from supplementary tables. Genes are given as human symbols even where the study used another organism, and not in the table's order.

Column: ADVS-8-2101458-s013.xlsx-S_Table_8_3_GSE21032-Unnamed_233
Caption: Supporting Table 8.3  Click here for additional data file
Genes (325): ABCD3, ABLIM3, ACADVL, ACO2, ACP6, ACVR1, ACYP2, ADGRG1, ADM, AGBL5, AGL, AKNA, ALOX5, ANAPC1, ANKRD46, APLN, APOLD1, ARHGAP30, ARPC4, ATP5PO, BABAM2, BCL2L11, BIRC5, BOLL, BPIFB1, BRD8, BRIP1, C1D, C2orf68, CA9, CABYR, CACNA1B, CALD1, CAMLG, CCDC6, CCND1, CCND2, CCT2, CD3E, CD55, CD72, CD83, CDC123, CDC42EP5, CDH15, CDR2L, CELF2, CFHR3, CFL2, CHGA, CKS1B, CLU, CNNM1, COCH, COL2A1, COPZ2, CRLF1, CRY1, CS, CSNK1G3, CTPS1, CTSC, CUX2, CXCL1, CYBRD1, CYTH4, CYTIP, DCANP1, DCLRE1C, DDX19A, DGAT2, DHRS3, DKK3, DNAH7, DNPH1, DPM3, DUSP10, EGR3, EIF5B, ENAH, EPB41L4A, ERO1B, ETV5, F12, FABP5, FANCL, FBXO38, FGFRL1, FGL2, FNBP1, FST, FUT6, GADD45A, GAL3ST1, GAS2L3, GEMIN4, GGA3, GHRHR, GLOD4, GLS, GLT8D2, GNAI2, GPX3, GRM3, GSTA2, GSTM3, GSTO1, GUCY1A1, GZMA, H2BC12, H4C7, HEXIM1, HJURP, HLA-DOA, HLA-DPB1, HLTF, HOMER3, HOXA2, HPCAL1, HYLS1, ICMT, ID2, IDO1, IFIT1, IFT20, IGFBPL1, IL18RAP, INHBE, INPP5J, ISM2, ITPR1, JPH1, KDM4B, KEAP1, KIAA0930, KLF7, KLHDC9, KLRD1, KRT19, LAMA2, LAMA5, LARP6, LIMK2, LMNB1, LOXL2, LRP8, LSM10, LY6E, LYN, MAP3K5, MAP4, MAP4K5, MAP9, MAPK11, MAST4, MBIP, MBTD1, ME1, MED8, MESP1, METTL21A, METTL27, MGAM, MGAT4B, MIMS2, MIPEP, MIS18BP1, MLH3, MMP25, MORN3, MPI, MPL, MRPS22, MRPS35, MSRB1, MTHFD1, MTIF3, MYG1, MYL5, NCF4, NCR1, NDUFAF1, NDUFV2, NFIA, NFYB, NGLY1, NMRK1, NOC4L, NOTCH1, NPL, NPR2, NPY1R, NUDT4, NUDT5, OAZ1, OGN, OPN1SW, OR4N2, OR51M1, ORC1, OTUB1, OTUD6B, P2RY4, PADI2, PAX3, PCDHAC1, PCOLCE, PEA15, PHF11, PIM1, PKP4, PLAAT1, PLS3, PLTP, PNO1, POLA1, POP5, POSTN, POU3F1, POU5F1, PPP1R3B, PRIM2, PRKCZ, PRMT9, PRNP, PROS1, PSIP1, PSMB9, PSMD2, PSPC1, RAB22A, RAB3IL1, RACGAP1, RACK1, RAG1, RASGRF2, RASSF2, RB1, RBM10, RBM26, RFX2, RHOA, RIIAD1, RPS7, RRN3, RTF1, RYR1, S1PR4, SCARB2, SDC1, SELENOO, SELENOP, SEMA7A, SLC12A2, SLC25A44, SLC25A6, SLC28A1, SLC2A3, SLC36A3, SLCO1C1, SMAD3, SNRPN, SNX9, SPARC, SPARCL1, SPIN1, SPON2, SPTLC3, SRPK1, SRRM2, SSH2, STAT6, STIM2, STX3, SVIL, SYNM, SZRD1, TALDO1, TAP2, TARS1, TAX1BP3, TBCA, TBCC, TDG, TEAD4, TECPR2, TFF1, TGM1, TIMM9, TM6SF1, TMEM140, TMEM158, TNFRSF10B, TOM1L2, TOMM40, TOX, TP53INP2, TPD52, TPM2, TPPP3, TPST1, TRAF4, TSC22D1, TSHZ3, TSTD1, TTLL12, UBA3, UBAC2, UBE2C, UNC5C, UQCC5, USP8, VAV1, VCL, VLDLR, YAP1, YARS1, YTHDC1, YWHAE, ZFP42, ZNF217, ZNF264, ZNF3, ZNF57, ZYX

Column: ADVS-8-2101458-s013.xlsx-S_Table_8_3_GSE21032-Unnamed_234
Caption: Supporting Table 8.3  Click here for additional data file
Genes (328): ABCC5, ACADS, ACTB, ADAMTS3, ADCY1, ADIPOR2, AKR1D1, AKT3, ALB, ANAPC15, ANXA7, API5, APOBEC3B, APOH, APRT, ARF6, ARHGAP1, ASS1, ATG3, ATP10B, ATP7B, ATRX, AURKB, BAG4, BBS2, BCAS2, BCL2, BCL2L12, BDKRB1, BHLHE40, BNIP3, C1orf116, C6, CACNA2D1, CAPN2, CAPN3, CASP8, CBX4, CCL28, CCR1, CCT6A, CD9, CDA, CDC7, CDH4, CDK3, CEL, CKS2, CMPK2, CNPY2, CNTNAP1, COL18A1, COL1A1, COL27A1, COXFA4L3, CPA1, CPVL, CRABP2, CREBZF, CTSC, CTSD, CXCL16, DBP, DCK, DCP2, DFFB, DHX9, DLGAP2, DMWD, DPF2, DUSP4, DXO, E2F1, EDEM2, EFNB3, EFR3B, ELOVL2, EMILIN3, EMP1, EOMES, EPM2AIP1, FAM3C, FBXW5, FCGRT, FES, FGF21, FGFRL1, FNBP1, FNBP1L, FOXK1, FOXN3, GAB2, GALNT2, GAMT, GAPVD1, GBP4, GGH, GLUD1, GLYAT, GLYATL1, GMNN, GNAS, GNB4, GNE, GOLGA5, GORASP1, GPD1, GPD2, GRM8, GTSE1, HAUS8, HK2, HLX, HNRNPA1, HNRNPDL, HOXB6, HS6ST2, HSD17B1, HSPA1A, HTRA1, ID2, IFNAR1, IL18BP, IL32, INPP5D, IQGAP3, ISL1, ISOC1, JUP, KCNK15, KDELR2, KDM4A, KHDRBS3, KIF11, KIF21A, KIF4A, KITLG, KLF11, KNL1, KRI1, KRR1, LGALS1, LMTK2, LRIG1, LRP11, LST1, LUC7L, LYRM9, MAFA, MANBA, MAP3K5, MARCKS, MARCO, MASTL, MEAK7, MEF2C, MGAT3, MGAT5B, MLH3, MMP10, MMP9, MPC1, MRPS10, MSTO1, MUC3A, MYD88, MYH11, MYO1E, MYOF, NBEAL1, NCK1, NEK4, NEUROG3, NID1, NINJ1, NME1, NMU, NOP16, NOP56, NPAS2, NPHP3, NUBP2, NUDT3, NUPR1, OPA1, OR4D9, OR4K2, ORC1, P2RY6, PAQR4, PAQR9, PCCA, PCDH7, PCYT2, PDCD2, PDE1C, PDK1, PDK2, PECAM1, PGBD3, PLAUR, PLBD1, PLCD3, PLEKHA1, PLK1, PLK2, POLE, PPFIBP1, PPIB, PPL, PPP1R14D, PPP1R15A, PRIM1, PRKD2, PRKD3, PRPF19, PSAT1, PSRC1, PTHLH, PWWP2B, PXK, PXN, RAB38, RAB3GAP2, RAD23B, RAPGEF3, RASGRP2, RB1, RBBP5, RBM4B, RBP4, RFC3, RGN, RHOBTB3, RND3, RNF128, RNF6, RPGRIP1, RPL22, RPN1, RPP40, RPS6KA5, RRAD, RTN4, RUFY3, RUNX3, RYK, SACK1D, SCN3B, SCRN3, SELL, SEPHS2, SH3GLB1, SH3YL1, SHISAL1, SLC24A1, SLC27A2, SLC29A2, SLC75A1, SLC7A6, SMIM3, SMPD1, SOD2, SON, SPATA2, SQSTM1, SRP9, SRSF5, SRSF9, ST6GAL1, STAP2, STK26, STON1-GTF2A1L, STX4, TAF11, TBC1D9, TBP, TCF3, TGFBI, TGFBR2, TGIF1, TGM2, THEMIS2, TIGD6, TLK1, TLR10, TMA7, TMEM120A, TMEM132A, TMEM156, TMLHE, TNFRSF18, TNFRSF25, TNS1, TOR1A, TOX3, TPH2, TRAF5, TRAPPC10, TRAPPC13, TRAPPC14, TRIM34, TSLP, TSPAN1, TSPYL4, TSSK2, TUBGCP2, TYK2, UBE2E1, UBE2M, UBE2V2, UBL4A, UFSP2, UQCRC2, UTRN, VCAM1, VDAC1, WDR54, XBP1, YIPF5, YKT6, ZBTB16, ZCCHC10, ZHX2, ZNF10, ZNF280D, ZNF420, ZNF557

Column: ADVS-8-2101458-s013.xlsx-S_Table_8_3_GSE21032-Unnamed_235
Caption: Supporting Table 8.3  Click here for additional data file
Genes (328): ABCB10, ABCC6, ADGRB2, ADGRG1, ADM5, AIFM2, ALDOA, ANGPTL4, ANKRD55, ANP32A, AOX1, APOBR, APOC1, AREG, ARF6, ARHGDIB, ARHGEF18, AS3MT, ASB13, ATAT1, ATM, ATP7A, B3GALT6, BAG5, BAHCC1, BDKRB2, BEX5, BID, BLM, BLNK, BMAL1, BNC1, BRD3OS, C3, C6orf120, CABLES1, CADM2, CANT1, CAP2, CAPRIN1, CAV2, CCN2, CD19, CD200, CD44, CDC25A, CDC42BPA, CDCA5, CDCA7, CDH1, CELSR2, CHRNG, CLDN4, CLIC3, CLMN, CNKSR3, COCH, COMMD4, CTTNBP2NL, CYP17A1, CYP4F11, CYREN, DACT2, DCST2, DDX10, DECR1, DELE1, DEPTOR, DESI2, DGKA, DHRS3, DLC1, DMAC2L, DMRTA1, DNAJC17, DNAJC9, DNM3, DNMT1, DPYD, DUSP1, DUSP3, DUSP5, EBI3, EFHD2, EHD1, EIF2S1, EIF3I, ELFN1, EPB41L3, ETS2, ETV5, FAH, FAM3A, FAM43A, FAR1, FBP1, FKBP1A, FLII, FNBP4, FOXA1, FOXC1, FOXF1, FYN, G6PC3, GABARAPL2, GADD45B, GAL, GATA3, GCAT, GIMAP8, GLA, GNAI1, GNG2, GPAM, GPC1, GPSM3, GRK7, GRSF1, GSN, GSTA3, H2AJ, H2BC13, HERC2, HOMER3, HSD17B8, HSP90B1, HSPH1, ID1, IMPDH1, ITGB3BP, IVD, IVNS1ABP, JUNB, KCNAB1, KDM5B, KHSRP, KIAA1549L, KIF11, KRT14, KTN1, LBR, LCORL, LEFTY1, LIX1, LMNB1, LOX, LRBA, LRFN4, LRSAM1, MAGEH1, MAP3K20, MATCAP2, MB, MBTPS2, MCCC2, MCM7, MED14, MICA, MIS18A, MNMIP1, MRE11, MRPL18, MRPS16, MSH2, MSR1, MSX2, MYB, MYBPC2, MYDGF, MYH1, MYLIP, NAALAD2, NADSYN1, NAGS, NAP1L1, NAT1, NDUFB3, NEDD4, NEU1, NF2, NICOL1, NKAIN3, NLN, NME1, NME4, NOL7, NR0B1, NR3C1, NRF1, NSA2, NSMF, NT5C3A, NUP98, OAT, OR4K13, OR51B6, OTC, P2RY11, PARD6B, PCDHGC5, PDGFA, PDGFRL, PFKFB2, PHEX, PI15, PITX2, PKD2, PLA2G12B, PLAAT4, PLGLB2, PLXND1, PPA2, PPARGC1A, PRDM2, PRKAG2, PRKCD, PRKCQ, PRODH, PSMD3, PSME1, PSMG1, PTAFR, PTGS1, PTMA, PTPN21, PTPRB, PTPRD, PUSL1, QPRT, QSOX2, RAB18, RABIF, RARS1, RESF1, REXO2, RFC5, RFFL, RGS16, RMDN1, RNF115, RPGR, RPL10A, RUNX1T1, RXRA, RYBP, S100A13, S100A4, S100A9, SAP30, SDAD1, SEPHS2, SERBP1, SFPQ, SFXN1, SHOX2, SLC16A7, SLC25A13, SLC26A4, SLC2A1, SLC2A4RG, SLC38A1, SLC39A6, SLC5A1, SLC9A8, SLCO2A1, SMAD2, SMIM13, SMYD5, SNRPA, SNRPC, SOCS5, SPAG9, SPANXC, SPESP1, SQLE, SREK1, ST3GAL1, STC2, STMN3, STX5, SYNCRIP, SYT7, TACR2, TAF1A, TCF7L1, TCFL5, TFF1, TGM3, TK1, TLN1, TMEM174, TMSB10, TNFRSF10C, TNFRSF11A, TNFRSF11B, TNFRSF21, TNKS2, TOMM7, TRIP10, TROAP, TSPAN3, TUBB, TUBB2B, TXN, U2SURP, UBR4, UCK1, UNC5C, UPF3B, UQCRC1, UTP14A, VEZF1, VPS8, WEE1, WIPI1, WNT2, YES1, YLPM1, YOD1, ZC3H6, ZCCHC4, ZER1, ZFR2, ZNF12, ZNF239, ZNF567, ZNF573, ZNF841

Column: ADVS-8-2101458-s013.xlsx-S_Table_8_3_GSE21032-Unnamed_236
Caption: Supporting Table 8.3  Click here for additional data file
Genes (322): A2M, ABCB9, ACOT7, ACOT9, AGGF1, AHCY, AKAP13, ALAS1, AMD1, ANKRD29, ANKS6, AP1S2, AP1S3, AP3S2, APOM, APPBP2, AREG, ARHGEF3, ARIH1, ARMH3, ATF1, ATP1A1, ATP9B, B3GNT7, B4GALT5, BACE1, BAG2, BCLAF1, BPI, C1R, C1orf198, CABLES2, CACNA1C, CARD9, CASP2, CBX7, CCDC6, CCK, CCNB2, CCND1, CCR2, CD72, CD8A, CDC25A, CDC42BPB, CDC42EP4, CDH16, CDK14, CDKL5, CDKN1C, CEBPB, CELA2B, CHI3L1, CHL1, CHRNE, CIB1, CLCA2, CLCN1, CLDN11, CLMP, CLN8, CMKLR1, CNTNAP3, COIL, COL5A1, COL5A3, COX17, CREB1, CSF3, CST3, CTCF, CTSD, CXCL6, CYP1B1, CYTH3, DCAF6, DDIT3, DHCR24, DHCR7, DHH, DLC1, DNAJB11, DOCK8, DPP10, DPP7, DYRK1A, E2F8, EEF1D, EFHD2, EGR1, EMILIN1, ENAH, ENTREP2, EPC1, FAM81B, FBLN7, FBP1, FGF22, FKBP7, FLNB, FRMD4A, FSCN1, FUNDC1, FXR2, G3BP1, GALK1, GDAP1, GGH, GIMAP6, GJA1, GM2A, GMNN, GNA12, GNE, GSR, GSS, GSTK1, GTPBP3, H1-6, HDAC4, HDAC9, HEMGN, HJURP, HMGB2, HMOX1, HNMT, HNRNPC, HNRNPR, HOXD13, HSPB1, ICMT, ID1, IFNAR2, IGFBP1, IGFBP2, IL9R, INHBB, INPP5D, INTS6, IPO13, IRAG2, ITGB1, ITPK1, ITPKC, ITPRIPL2, JAZF1, JOSD1, KANK1, KCNA6, KIFBP, KIR2DL1, KLF3, KLHL6, KMT5B, KRT15, KRT72, KRTAP15-1, KRTAP19-7, KYAT3, LARGE1, LARP4, LARP7, LDLR, LEF1, LEFTY2, LGALS3BP, LHFPL2, LIPG, LPCAT3, LPXN, LRRC59, LTB, LZTR1, MAK16, MAPK1, MCM4, MDH2, MMAA, MRPS18A, MRPS35, MRTO4, MT1E, MYBL1, MYL6, NAV3, NCAPG, NECAP1, NELFE, NFIB, NFKBIA, NPM1, NQO2, NRP1, NT5C, NUCLEOLIN, NUMB, OCRL, OR4D10, OR4K17, OSR2, PALLD, PALS1, PCDHA3, PCYT1A, PDAP1, PDHA1, PELI1, PFDN1, PIGG, PIGR, PKHD1L1, PKIG, PKP1, PLA2G4A, PLTP, PMAIP1, POLA2, PPA1, PPL, PRDM6, PSMD4, RAB14, RAB5B, RALGPS2, RAMP1, RASGRP2, RBBP8, RBM47, RFC2, RFC5, RNASEH2A, RNF44, RNPS1, RPL23A, RPL30, RTRAF, RYR3, SAA1, SBNO2, SCML4, SCUBE2, SDC1, SEPSECS, SERAC1, SERPINC1, SKOR1, SLC16A11, SLC25A22, SLC25A3, SLC2A1, SLC33A1, SLC38A2, SLC7A11, SLITRK5, SMC1A, SMCO4, SNN, SNRK, SNX6, SOX12, SPATA7, SPINT2, SPIRE1, SPP1, SPSB4, SRGAP3, SRSF5, SSBP1, SSR4, SSX5, STX7, STXBP1, SULT2B1, SYNE2, SYNJ1, SYNRG, SYTL2, TAF1B, TAF5L, TAF7, TAGLN2, TAPBPL, TBL3, TBX1, TFAM, TGIF2, TGM4, TMCC1, TMEM154, TMEM230, TMEM45A, TMEM54, TOP6BL, TOPBP1, TPD52L1, TRAPPC6A, TREM1, TRIM62, TRPC6, TSPAN1, TSTD1, TTL, TUBB2A, UBE2D1, UBE2L3, UCK2, UFD1, UPF3A, USP12, USP34, UVSSA, VAT1, VDAC1, VLDLR, VSTM2L, XBP1, YWHAB, ZFP62, ZNF14, ZNF444, ZNF821, ZNF91

Column: ADVS-8-2101458-s013.xlsx-S_Table_8_3_GSE21032-Unnamed_237
Caption: Supporting Table 8.3  Click here for additional data file
Genes (318): ABCB7, ABCC8, ACO1, ADGRA3, AGPAT3, AK2, AKR1C2, AOX1, APBB2, APOA1, ARG1, ARHGAP1, ARL4C, ASAP1, ASF1A, ATM, ATP13A2, ATP5MC2, AURKB, B4GALT5, B4GALT6, BACE2, BAMBI, BARD1, BCL2L11, BEST2, BET1, BSPRY, C1orf210, C7, CACNA1A, CAD, CANX, CCL2, CCL20, CD200, CDC50A, CDH22, CDK7, CDYL, CENPH, CENPM, CENPV, CEP70, CERS6, CHD9, CHI3L1, CHMP3, CHST2, CIITA, CLCN5, CLDN5, CLIC2, COBLL1, COL1A1, COL8A2, COX17, COX8C, CPLANE2, CREG1, CTNND1, CTRL, CXCL8, CYBA, CYRIA, DAB2IP, DDIT4, DDOST, DHCR24, DHFR, DLC1, DMBT1, DOK1, DPF2, DST, DUSP5, DUSP8, DYRK1A, EFCAB14, EIF1, EIF2AK1, EIF3B, EMD, ENO3, EOLA1, ERBB2, ESPL1, EZR, FABP5, FAM135A, FASTK, FGF4, FOXF2, FOXJ1, FRY, FYB1, FZD4, G6PC3, GABRD, GAS1, GBF1, GFOD1, GOLGA2, GPHN, GPX4, GRM6, GSTM1, GTF3C1, GTSE1, GXYLT1, GZMB, H2AJ, HDAC1, HEBP1, HEXIM1, HLA-C, HOOK2, HOXB4, HPD, HPRT1, HSD17B8, HYCC2, HYOU1, IFRD1, IL1RAP, IL2RB, IL2RG, INAVA, INHBA, INHBE, INPP5J, INSR, IRF8, IRF9, ITGA8, ITPRIP, IVD, JAG1, KCNK1, KCNU1, KDM4D, KITLG, KLF3, KLF7, KLHL21, KRT1, KRT7, KRTAP4-7, LAMA5, LAMB4, LCAT, LEP, LMBR1L, LMNB1, LMO2, LPL, LRG1, LRP2BP, LRRC15, LRRC52, MAP1LC3B, MAP2K6, MAP3K5, MAP7, MAPK3, MARK3, MCL1, MDH2, ME2, MED24, MEIS2, MIA, MLXIP, MORN4, MRPL24, MRPS30, MUC5B, MYH10, MYOF, MZT1, NCALD, NCAPH, NDC80, NDUFV1, NEDD9, NFATC2IP, NFE2, NFKBIB, NREP, NRP2, NRTN, NVL, NXPH3, OR4N5, OR5AN1, ORC2, OSBP, OSR1, OSTM1, PAM, PARP1, PDCD4, PDGFB, PDGFRA, PFN1, PIGX, PKP4, PLA2G4C, PLAAT4, PLAUR, PLXDC1, PNP, PNPLA7, POLA2, POLH, POPDC3, PRCP, PRKD1, PRLR, PRMT2IP, PRPS1, PRSS23, PSMA5, PSMD5, PSMG1, PSORS1C2, PTBP1, PTPN11, PTX3, RAP1GAP, RBMS2, RELN, RET, RFNG, RGS14, RNF114, RPL13A, RPL22, RPL29, RUNX2, SBF1, SCG5, SCUBE2, SDC4, SDCCAG8, SERPING1, SERTAD4, SGO1, SH2D1A, SH2D1B, SH3BGRL2, SH3YL1, SHANK2, SIGLEC1, SIVA1, SKP2, SLC12A2, SLC1A2, SLC28A1, SLC41A3, SLC6A20, SLC7A6OS, SLC7A7, SLN, SMIM3, SNRPB2, SNTA1, SNX8, SOAT1, SOX4, SPAG6, SPAG9, SPINK1, SPINT1, SRD5A1, SRGN, SRM, STING1, STK17B, SURF1, TBC1D5, TCF7, TCIM, TENT5C, TGM5, TMPO, TNFAIP2, TNFRSF11B, TNFRSF12A, TNS2, TOB1, TOMM22, TREX1, TRIM63, TRIO, TRIP13, TSPAN14, TSPAN7, TTC23, TWF2, UBE2L6, UBE3A, UCHL5, UCK2, VAV1, VSTM4, WDR19, YIPF6, YWHAZ, ZBTB43, ZFP36, ZFP36L1, ZFP64, ZFR, ZNF217, ZNF302, ZNF608, ZNF708

Column: ADVS-8-2101458-s013.xlsx-S_Table_8_3_GSE21032-Unnamed_238
Caption: Supporting Table 8.3  Click here for additional data file
Genes (322): AANAT, ACACA, ACADVL, ACOT9, ACSL1, ACTG1, ACTL8, ADAM10, ADD1, ADIRF, AKR1B1, ALOX5AP, ALPL, ANKLE2, ANXA3, APOL1, APOL6, AQP3, ARHGAP23, ARHGAP6, ARPC1A, ASB16, ATF7IP, ATP1B1, ATP5PO, ATP6V0E1, B4GALT5, BARD1, BBOF1, BCL2, BCL2L1, BCL2L2, BCL6, BCLAF1, BIRC3, BRD2, BRD8, BRD9, BRWD1, C11orf24, C8A, CACNA1F, CALCRL, CAMTA1, CASTOR1, CAVIN1, CCL3, CCT6A, CD1D, CD2, CD34, CD36, CD52, CD55, CD72, CDC25A, CDC37L1, CELF1, CENPE, CERS6, CFAP20, CFB, CFH, CFI, CHI3L1, CHRND, CIB1, CMTM7, CNIH1, COMP, CSE1L, CTH, CTSA, CYB5B, CYB5R1, CYB5R3, CYTL1, DAZAP2, DDIT4, DDX18, DOC2B, DSEL, EBNA1BP2, EHD1, EHF, EIF2AK3, ELMO3, EMG1, ENKD1, EPM2AIP1, ESRP1, ETFB, ETS1, EVI5, FABP7, FAM168B, FBXL5, FBXO8, FCGR3B, FCHO2, FHL1, FKBP7, FOS, FOXN2, FZD4, GADD45A, GALNT2, GAPVD1, GATAD2A, GCAT, GIGYF2, GNPDA1, GPR161, GPR171, GRK5, GSTM3, GTSE1, H3-3A, H3C6, HAPLN3, HDAC9, HEBP1, HLA-A, HLA-DRB1, HMGB3, HMGCR, HOXA1, HOXA4, HYOU1, IER2, IL1B, IL1R1, INSRR, JPH1, KANK2, KCNJ11, KDF1, KHDRBS3, KIF2A, KLF2, KLK10, KPNA6, LAMTOR5, LEUTX, LGALS3BP, LIF, LIMD1, LIN7C, LNX1, LRPPRC, LRRC41, LTA4H, MANSC1, MAPK11, MAPT, MATN2, MBOAT7, MEAK7, MEF2C, MEGF11, MEGF8, MEOX1, MFAP4, MFAP5, MFSD2A, MLF2, MMUT, MRPS22, MSMO1, MTHFD1, MYEOV, MYG1, N4BP2L2, NAT2, NDUFA8, NEBL, NECTIN2, NEFL, NETO2, NFKBIE, NIPBL, NLRP2, NMU, NPAS1, NRP1, NSD1, NUP107, NUP43, NXF3, NXN, OAS1, OGFOD1, OLAH, OMP, OR11G2, OR4F17, OTX2, OXCT1, PABPC1L, PBX2, PCNA, PCSK1, PCTP, PDIA6, PDK4, PDZD2, PELP1, PEX11B, PFN2, PIMREG, PKP2, PLEKHA7, PLOD3, PLPP2, PODXL, PPM1F, PRLH, PRPS2, PSMA3, PSMD13, PUDP, PUM3, PYCR1, RAB26, RAB3D, RAI14, RALY, RASL10A, RBMS1, RELN, RET, RHOBTB1, RNF31, RNGTT, RORC, RSAD1, SASH1, SEC61A2, SERBP1, SERPINE1, SH3TC1, SHTN1, SIMC1, SIX2, SLC26A2, SLC35A3, SLC38A1, SLC38A4, SLC38A5, SLC39A4, SLC39A8, SLC4A11, SLX4IP, SMAD1, SMAD6, SMC1A, SMC2, SNRNP40, SOCS1, SORL1, SPRY2, SPTBN2, SRM, SRSF4, SSH3, SSR3, ST3GAL5, ST6GAL1, STK35, STMN1, STMP1, STXBP2, SUN1, SYDE1, SYDE2, SYNE1, TAFA5, TARDBP, TEX30, TFPT, TGM1, TGM6, THAP11, TM7SF2, TMEFF1, TMEM158, TMEM8B, TMX1, TNNT1, TNPO3, TPX2, TRA2B, TRAF3, TRIAP1, TRIM25, TSLIG3A, TTC17, TTF2, UBASH3B, UBE2O, UGT2B15, USP1, USP22, VAMP1, VASH1, VPS4B, WDR12, WDR48, WDR74, WNT4, XPO1, YIPF3, YPEL2, ZBTB16, ZFP36, ZFP36L1, ZNF17, ZNF23, ZNF274, ZNF318, ZNF641, ZNF827

Column: ADVS-8-2101458-s013.xlsx-S_Table_8_3_GSE21032-Unnamed_239
Caption: Supporting Table 8.3  Click here for additional data file
Genes (313): AARS1, ABCB9, ABCC3, ABHD2, ACTR8, ADIRF, ADRA1B, AIMP2, ALOX5AP, AMHR2, APEX1, ARHGDIA, ARPC4, ARPC5L, ARRDC2, ASPA, ASRGL1, ATOH8, ATP1B2, ATP5F1A, ATP5PD, AVP, BAALC, BAZ1B, BCL2L1, BCOR, BICD2, C19orf18, C1orf35, CACNA1S, CACYBP, CALCOCO2, CAP1, CAP2, CASP1, CBX3, CCL25, CCL3L1, CCND3, CCNG2, CD53, CD9, CDC6, CDK13, CDK5R1, CELF1, CEP85, CFAP299, CLCA1, CLN8, COL1A2, COX7A2, COX8A, CRIP1, CRLF1, CXCL2, CXCL8, CXXC5, CYTIP, DBI, DCPH1, DDIT3, DDX5, DHRS2, DNAJB2, DYNC1LI1, E2F4, ECHS1, ECT2, EFCAB3, EFEMP1, EGR1, EIF3A, EIF3F, EIF4EBP2, ELF2, ELP1, ENTPD2, ERG28, ERLIN2, ERO1A, ETNK1, F2R, FAM13A, FANCI, FASTKD4, FBN3, FBP1, FBXW7, FEN1, FKBP4, FOXJ3, FUNDC2, GABRR2, GAL, GCH1, GDE1, GGA2, GLI2, GMPR2, GNA13, GNA14, GNAI1, GNG10, GOT1, GOT2, GSPT2, GYS1, H2BC15, HIPK1, HLA-DQA1, HMGA1, HMGCL, HNRNPF, HOMER1, HOMER2, HOXA5, HOXB4, HRH3, HSD11B1L, HSP90B1, HSPA9, HSPB8, HYAL2, HYI, IFITM2, IGFBP1, IL1R2, INTS3, ITM2C, JAK1, KIF23, KLF5, KRT13, LANCL1, LARP4B, LDHA, LDHB, LGALS3BP, LIMS1, LMO2, LRIF1, LRRC17, LSM14A, LTA, LTC4S, LY6E, LYST, MAP1LC3C, MAP2K1, MAP4K5, MAP7D1, MEF2C, METTL1, MFF, MICALL1, MLC1, MOGS, MPST, MRPL18, MTMR14, MXI1, MYO1F, NAB1, NCAPG, NDST3, NECAP2, NEGR1, NELL2, NFASC, NFKB1, NFKBIZ, NKAPD1, NMRK1, NOTUM, NRAS, NRL, NT5C2, NTNG1, NUMA1, NUPR1, NUSAP1, OR51G2, OR5AU1, OSBP, OXR1, P4HA3, P4HB, PABPC1L, PANK1, PARD3B, PCDH1, PDGFRA, PEBP1, PFKM, PHYHD1, PIP4K2C, PKIG, PLOD3, POGK, POLA1, POSTN, POU2F3, PPM1F, PPM1H, PPP1R3C, PPP2R5A, PRC1, PRDX1, PRODH, PRPS1, PSAP, PSMD7, PTBP3, PTP4A1, PTPN21, PTPRE, RAB11FIP1, RASAL2, RBM3, RBPMS, REST, RFC5, RGS10, RHCG, RNASE4, RNF19A, RNF19B, RPL23, RRAS2, RRM2, RSRC1, S1PR3, SCCPDH, SCML1, SCYL2, SEL1L3, SELENOO, SELENOP, SERPINB11, SF3B3, SIM2, SIX1, SIX6, SKP1, SLC16A1, SLC1A3, SLC22A6, SLC25A4, SLC25A46, SLC2A3, SLC40A1, SORD, SOX4, SRGN, SRRT, SRSF7, SSB, SSX2IP, STAMBP, STAP1, STT3A, STX3, SUMO1, SYT11, SYT12, TAF1D, TANC1, TES, TGM7, THAP11, TIFA, TIMM44, TIPIN, TJP2, TLR2, TM2D1, TMEM106B, TMEM184A, TMEM259, TNFRSF11B, TNFRSF8, TNRC6A, TPCN1, TPM4, TRIM17, TRIM31, TSC22D1, TSNAX, TSPAN7, UBALD2, UBE2E3, UBE2Q2, UBE3C, UBL4B, UFD1, URI1, UROD, VAMP2, VANGL2, VASN, VWA1, WDR11, WNT10A, WWTR1, YPEL3, YWHAE, YWHAQ, ZDHHC12, ZFP36L2, ZMYND10, ZNF18, ZNF585A

Column: ADVS-8-2101458-s013.xlsx-S_Table_8_3_GSE21032-Unnamed_240
Caption: Supporting Table 8.3  Click here for additional data file
Genes (313): ABCE1, ABHD10, ACKR3, ACO1, ACSL1, ACTR2, ADCY7, ADGRF5, ADGRL2, ADRM1, AHR, AK1, AKR7A2, ALDH1L1, AMD1, AMT, AMY1B, ANGPT1, ANO10, ANXA11, AP1G2, APBB2, APPL1, ARHGEF3, ARMC12, ASAP2, ASPM, ATP1B3, ATP6AP1, ATP6V0A1, BAZ2B, BCAP31, BCAS4, BCL11B, BCL2A1, BIRC7, BTN2A1, C1QL2, CACNA1H, CACNA1I, CACNB1, CAMK1, CANX, CAPZA2, CASP4, CAVIN2, CCDC122, CCL4, CCNF, CCPG1, CD207, CD86, CDC37L1, CDC73, CDK1, CDKN1B, CECR2, CENPI, CERS4, CHMP4A, CIP2A, CITED2, CLDN3, CLDN4, CLNK, COPB2, COX8A, CPXM2, CSNK1D, CTNND1, CYLD, CYP26B1, DCPS, DDR1, DDX3X, DHDDS, DNAJB2, DOHH, DPY19L4, DTX3L, DYNC1LI2, EBNA1BP2, EDN2, EDNRB, EHD2, EIF2AK2, ELANE, EML4, ENC1, ENTPD1, ENY2, ERAP1, ERBB3, ETV5, F2R, FAH, FAM120AOS, FAR1, FCN3, FCRL4, FH, FHL1, FJX1, FMOD, FNBP1, FOSL1, FOXN3, FZD5, G0S2, GALNT10, GAS2L3, GBP4, GCSH, GGNBP2, GJB2, GNA14, GOLT1B, GPD2, GPN3, GRB10, GRM7, GSK3B, GTSE1, H2BC11, HABP2, HDAC4, HES2, HGS, HMGB3, HMOX1, HNRNPH1, HNRNPK, HOPX, HS6ST1, HSH2D, HYCC1, IER5L, IGFBP4, IL1R1, INHA, INPP4A, INSIG1, IPO9, IRF4, KBTBD8, KCNK3, KCNMA1, KDM1A, KIAA0040, KMT2E, KRT18, KRT8, LDB2, LPGAT1, LPXN, LRR1, LRRC8D, LRRFIP1, LTA4H, LTB, LY6E, MACROH2A1, MAGEB3, MAGEH1, MANF, MAP2K2, MAP3K20, MAP4K1, MARCO, MCM3, METTL17, MGP, MLC1, MOCOS, MPL, MRPS27, MRTO4, MSH2, MTUS1, MUC22, MYL6B, MYO1G, MYO9B, MYOF, NAA10, NAA40, NADSYN1, NARF, NAT1, NEK3, NFE2L1, NINJ1, NNT, NOTCH3, NUDT7, NUP37, OR4M2, OR5AR1, OSGEPL1, OTULINL, PADI4, PBX2, PCK2, PCYT1B, PEX6, PHF20, PHGDH, PHIP, PIP4K2A, PLA2G12A, PLAU, PLIN3, PML, POLR1A, PPIH, PPP4C, PRDX6, PRKAR2A, PROM2, PSMD8, PWWP2B, PYCR1, RAN, RAP1A, RASSF2, RCAN1, RCN3, REEP1, RFC4, RNASE4, RNF125, RNF19A, RPA3, RPL18, RPL36, RPS11, RPS21, RPS6KA1, RRAD, RRP15, RXFP3, RXRA, SAC3D1, SAMHD1, SATB1, SCCPDH, SEC24B, SECTM1, SELENOW, SERPINA1, SERPINB5, SF3A3, SFXN1, SGCE, SIKE1, SKP2, SLC22A8, SLC30A4, SLC35A3, SLC38A6, SLC41A1, SLC6A15, SLC6A17, SOCS4, SPG7, SPON1, SRGN, SRSF7, SSR4, SSX3, ST3GAL6, STAT3, STXBP2, STXBP3, SVBP, SYN1, TCN2, TFPI, TIMP1, TIPARP, TMEFF1, TMEM176A, TMEM51, TNFRSF1B, TNIK, TNNT1, TOMM40, TPP1, TRIP12, TST, TUBG1, TWF1, UBA52, UCKL1, UNC45A, UPK3A, VDAC3, VIPR2, VPS37D, VTCN1, WRN, XRCC4, YWHAZ, ZBTB35, ZFP69B, ZMIZ1, ZNF19, ZNF202, ZNF232, ZNF319, ZNF451, ZSWIM7, ZZZ3

Column: ADVS-8-2101458-s013.xlsx-S_Table_8_3_GSE21032-Unnamed_241
Caption: Supporting Table 8.3  Click here for additional data file
Genes (312): ABCA2, ABCA3, ACAA1, ACE, ACSL3, ACY1, ADAM10, ADGRA3, AHSA1, AMH, AMPD2, ANGEL1, ANGPT2, ANXA5, APLP2, APOBEC1, ARF6, ARID3A, ATP5F1D, ATP5IF1, AXL, B4GALNT4, BBOX1, BCL3, BOLA3, BTRC, C11orf16, C1QTNF6, C7orf57, CACNA1H, CACNA1S, CAST, CAT, CBFA2T3, CCDC122, CCDC158, CCL25, CCL5, CCM2, CCNB1, CCT6B, CD40, CD96, CDC6, CDH6, CEBPB, CEBPG, CELF4, CELSR3, CEP41, CERK, CFHR2, CHD1L, CHD9, CHL1, CHST2, CMBL, COL19A1, COL4A4, COPS3, CORO1A, CRHR1, CRY2, CRYBG2, CSAD, CST3, CXCL1, CXCL3, CYTH4, DCT, DDAH1, DDX1, DHRS7, DHRS7C, DICER1, DNAJB9, DNAJC10, DNMBP, DPYSL2, DTYMK, DUSP22, DUSP7, DYNC1H1, EGR2, ENO2, ENPEP, EPB41, EPB41L5, EPDR1, EPHA4, ETNK2, EVA1A, FAAH, FAM13A, FAS, FDX1, FERMT1, FN3K, FOS, FOXG1, FPR1, FRMD4A, FSTL3, FUT6, FZD3, GAD2, GADD45A, GAS1, GATB, GFI1, GGPS1, GLCE, GNA15, GP5, GPAT4, GPR27, GRM1, GTF2H2, GULP1, GYPA, H1-0, HIGD2A, HP1BP3, HPCAL4, HSPA1B, HYPK, ID1, IDH3B, IFITM1, IGF1R, IGL, INHBA, INPPL1, ITGAL, KCNE1, KCNN4, KIAA0930, KIF1B, LAMA5, LAPTM4B, LGALSL, LIG1, LIN54, LIPT2, LMBR1, LOX, LY6E, MAP2K6, MAP3K7CL, MAP4, MDK, ME2, MGAT2, MIA3, MICAL1, MMACHC, MMP16, MMP3, MPZL3, MRPL28, MRPS18A, MS4A2, MSH2, MSI2, MSMB, MSX1, MT1G, MT2A, MTX1, MUSTN1, MXRA5, MYB, MYBL1, MYDGF, MYLIP, MYO6, NAXD, NCR2, NDP, NEDD9, NFKB2, NID1, NLK, NOS1, NOX4, NR2F6, NR4A1, NSD2, NT5DC3, NUF2, NUP43, NUP62CL, OR10K1, OR13F1, OR2AE1, OR4F6, ORMDL1, OSBPL1A, OTC, OXA1L, PAFAH1B2, PAK1, PDCD4, PDE12, PDLIM5, PFN1, PGCKA1, PIGV, PIGW, PINK1, PLA2G3, PLCB1, PLXNB2, PNPLA6, POLR1C, PRSS3, PSMD8, PSMD9, PSMG1, PTP4A3, RAE1, RASD1, RASSF7, RBBP6, RDX, RGMA, RPL29, RRP15, SCG2, SCN2A, SEL1L3, SESN3, SET, SGMS1, SH3KBP1, SHE, SHOC2, SIDT2, SLC10A7, SLC12A8, SLC1A3, SLC25A33, SLC2A10, SLC2A2, SLC44A3, SLC4A7, SLC6A15, SMAD7, SMPD1, SNX3, SOCS2, SPAG16, SPOCK3, SPRED2, SPRY4, SRSF1, SSBP2, ST14, STEAP3, STRIP1, SUPT20H, SYN2, SYNE2, SYNPO, SYT3, TACR2, TBC1D4, TBC1D9, TCOF1, TEAD2, TFAP2E, TGFB3, TIMP1, TIMP2, TMEM259, TNFRSF10D, TNFRSF1A, TNIP2, TNS3, TOR1AIP1, TPI1, TRIM13, TSPAN10, TSPAN5, TSPYL5, TTK, TUBA4A, TUFT1, UBA7, UBE2C, UBE2T, UBE4A, UBL3, UNG, UQCRH, UROC1, USP19, VAPB, VEGFA, VHL, VLDLR, VPS54, WIPF1, WNT16, XPO1, YARS1, ZBTB44, ZNF20, ZNF536, ZNF562, ZNF598, ZNF710

Column: ADVS-8-2101458-s013.xlsx-S_Table_8_3_GSE21032-Unnamed_242
Caption: Supporting Table 8.3  Click here for additional data file
Genes (314): ABCD2, ACO1, ACSL3, ACVR1, ADNP2, ADRA2B, ALG14, ALOX12, AMDHD2, AMZ2, ANKRD13D, APPBP2, ARF3, ARLN, ARRB2, ATP10A, ATP2B1, ATP5F1C, ATP5F1E, ATP5IF1, ATP6V1A, B4GALT1, B4GALT2, BAG6, BAP1, BCL2A1, BLOC1S1, BPGM, BTN3A3, BZW1, C19orf53, C1QB, C1orf115, CA1, CACNA1G, CACNA1H, CAMSAP2, CAPN9, CAVIN3, CCL17, CCL7, CCNC, CCND1, CDC123, CDCA5, CDH4, CDK1, CDK5, CDKN2B, CDKN2C, CEACAM1, CEBPG, CFB, CHAMP1, CHRNA9, CHST15, CHST3, CLDN23, CLIP2, CMC2, COL1A1, COL4A2, CRYBA4, CSF2RA, CSRNP1, CST1, CTSF, CTSL, CX3CR1, CXCL2, CXCL5, CYP3A43, DDR2, DKC1, DMTN, DUSP9, DUX1, DYNC1H1, DYNLT3, EBP, ECE1, EDEM2, EHBP1L1, EIF2S1, EIF2S2, EIF4E, ELAC2, ELF4, ELL, ENTHD1, EPHA7, ERCC1, ERCC3, ESD, ETF1, F11R, FAR1, FBXO44, FEN1, FGFRL1, FKBP6, FNDC1, FOXQ1, FSTL1, G0S2, GADD45G, GBP7, GPR37, GSTM3, H1-0, HBEGF, HBP1, HJURP, HMGCL, HOXA11, HOXA9, HOXD3, HPGDS, HSBP1, HSPB2, ICOSLG, IDS, IFTAP, IL13RA1, IL2RA, INCENP, INF2, INHBA, INPP1, INPPL1, IQGAP1, IRX3, ISL2, ITCH, ITGB7, KANK1, KAT6A, KCNG1, KCNIP1, KCNK3, KIF22, KLF3, KPNA4, KYNU, LAD1, LAMC2, LAPTM4A, LDLRAD3, LDOC1, LOX, LPXN, LTBP2, LTN1, MAD2L1, MAGEL2, MAML1, MAOB, MAP2, MAS1, MATCAP2, ME3, MEGF10, MFHAS1, MIEN1, MLC1, MMP14, MPHOSPH6, MRPS12, MS4A3, MS4A6A, MTMR4, NCF2, NCF4, NECTIN3, NETO2, NEUROG3, NFIA, NFYB, NIPAL3, NLRP3, NME1, NOP56, NOS2, NPM1, NR5A2, NRARP, NTN4, NTRK2, NUDC, NUDT6, NUP85, NVL, OR4F15, OR51E2, OXSR1, PAIP2B, PAK1, PAK2, PARP15, PARVB, PCBP2, PDGFB, PHLDA2, PKMYT1, PLOD2, PNPLA8, PODXL, POLH, PPP1R3C, PPP2R5B, PRDX1, PRIM1, PRKAA2, PRKCZ, PRNP, PSMD10, PTGES2, PTRH2, RAB33A, RAP2B, RASEF, RASGRP2, RBM20, RHBDD2, RHBDF2, RHOB, RHOF, RNF183, RNF19B, RNF4, RP2, RPS27, RPS4X, RSL1D1, RWDD2A, S100A5, SARDH, SCRG1, SDE2, SEC14L4, SEC61A2, SEPHS2, SERF1A, SERPINH1, SHFL, SKA2, SLC12A2, SLC22A1, SLC39A8, SLC46A3, SLC47A1, SLC4A8, SLC75A1, SMC3, SNRK, SNRNP25, SOCS2, SOX4, SP100, SPDL1, SPRR1A, SRD5A3, SRSF3, SSR1, ST6GALNAC3, STAB1, STOML2, SUCO, SYNE1, SYNE4, SYT1, TAF9B, TAGLN2, TAOK1, TBCA, TIMM17A, TIMM8A, TIMP3, TKT, TLX2, TM2D3, TMC8, TMEM86B, TMF1, TMTC3, TNFRSF19, TNPO2, TPM1, TPM3, TPST2, TRAPPC4, TREH, TRIB1, TRIP13, TXNRD2, UBAP2L, UBE3C, UBL3, UBR3, USP2, VAV3, VEGFB, VEGFD, VSIG10, WEE1, XRN1, ZBTB20, ZDHHC7, ZEB1, ZMYND11, ZNF23, ZNF454, ZNF512B, ZNF623

Column: ADVS-8-2101458-s013.xlsx-S_Table_8_3_GSE21032-Unnamed_243
Caption: Supporting Table 8.3  Click here for additional data file
Genes (304): AARS1, ABCD3, ABCG1, ACOT13, ACOX3, ACTR2, ACVR2A, ADGRB3, AK1, ALX1, ANKS6, ASB8, ATP5PO, BCL2, BDKRB2, BHLHE40, BICD2, BPGM, BRAT1, BUB3, BUD23, C7orf57, C8B, CA2, CA4, CA8, CANX, CASC3, CCL11, CCN2, CCNDBP1, CD36, CD44, CD59, CD84, CDC20, CDC25A, CDKN1C, CETP, CFHR3, CFLAR, CHML, CHURC1, CIRBP, CLU, CNTNAP2, COL21A1, COL4A2, COL5A3, CTDNEP1, CTNNAL1, CTSC, CXCL14, CYP2C8, DCUN1D5, DDX1, DDX17, DDX21, DDX27, DDX39B, DDX43, DEK, DMP1, DNAH2, DNMT3A, DPM3, DRC4, ECSCR, EDEM2, EFNB2, EHHADH, EIF4EBP1, EMID1, ENPP1, EXOC7, EXOSC5, EYA4, F2R, F2RL3, FAM13B, FAXDC2, FGF14, FKBPL, FXYD5, GADD45A, GADD45G, GALNT1, GALNT2, GALT, GAPVD1, GGH, GMNN, GNA12, GOSR1, GP5, GPALPP1, GPX3, GREM1, GRINA, GRK4, GRM4, H1-0, H4C8, HAP1, HCCS, HES4, HJURP, HOXA5, ICA1, IDO2, IFI16, IFIT3, IL1R1, IL20RA, IL20RB, IL32, ITFG1, ITGAV, ITPR2, IZUMO4, JAG1, JUP, KCNC1, KCNJ10, KCNN1, KDM4B, KIF20A, LAMA2, LAMC2, LAMP1, LAMP3, LDLR, LIFR, LMTK2, LMX1A, LPIN1, LRRC49, MAP7D2, MAPK10, MCRS1, MEGF11, MEST, MILR1, MLH3, MRE11, MSRB1, MYH7B, MYO1E, NAMPT, NASP, NBAS, NCBP2, NDRG1, NDRG2, NDUFB8, NEO1, NID1, NLRC5, NMT2, NOS3, NPR3, NSDHL, NSL1, NUP155, NUP214, NUPR1, OAS1, OLFM4, OMG, OR4F16, P2RX4, PANX2, PAPOLG, PATZ1, PCDH11Y, PCLO, PDE4B, PDYN, PDZK1, PER1, PEX16, PGF, PGM3, PHTF2, PKM, PLD1, PLK3, PLXNC1, PPDPF, PPM1A, PPP1R2, PRKCSH, PRKN, PRMT2IP, PRPF19, PSG9, PSMD11, PSPN, PTGES3, QRSL1, RAB25, RAD21, RAD51AP1, RALBP1, REL, RFESD, RFLNB, RNASEH2C, RNF121, RNGTT, RPE, RPL10, RPL27A, RPS6KA6, RRBP1, S100A8, S100P, SAP18, SBDS, SCUBE1, SEH1L, SELENOP, SERP1, SERPINF1, SERPING1, SFPQ, SFXN3, SGCB, SHMT1, SIPA1L2, SLC11A2, SLC20A1, SLC25A14, SLC25A37, SLC29A3, SLC31A2, SLC33A1, SLC45A4, SLC49A3, SLC6A15, SLC6A6, SMG7, SNRPA1, SNRPB, SNRPB2, SNUPN, SOAT1, SPATA1, SRC, SRSF3, STAG3, STC2, STK17B, SWAP70, SYMPK, SYNE1, TBC1D9, TCEAL4, TCERG1, TCIRG1, TGDS, TIMP4, TM9SF4, TMEM165, TMEM229B, TMEM40, TMPRSS3, TNFAIP2, TNFRSF10B, TNK2, TOPBP1, TOR3A, TOX, TPPP3, TRIM59, TRIM62, TUBB6, UBE2Z, UBR2, UGGT2, ULK1, URM1, UTP3, VAX2, VDAC3, VPS50, WASF3, WASL, WDR1, WDR20, WDR72, WWP1, YKT6, ZBED8, ZBTB35, ZC3H13, ZCCHC14, ZCCHC24, ZFP36, ZFY, ZNF146, ZNF26, ZNF614, ZSWIM4

Column: ADVS-8-2101458-s013.xlsx-S_Table_8_3_GSE21032-Unnamed_244
Caption: Supporting Table 8.3  Click here for additional data file
Genes (308): AAAS, AASS, ABAT, ABHD17C, ABHD8, ACADS, ACKR3, ADAM8, ADIPOR2, ADRM1, ADSS2, AGR2, AGRN, AGXT, AIM2, AKR1A1, ALDH2, ALG13, ALOX5, ANXA5, AP3B1, ARHGAP21, ATF5, ATP13A3, ATP2A1, ATP5F1C, AURKA, BCAP29, BMPR2, BNIP3, BTBD2, C11orf96, C5, C6orf163, CA3, CACNA1A, CALB2, CALD1, CBFA2T2, CCDC6, CCL16, CCND1, CEP43, CFLAR, CHRNA6, CLDN4, CLDN5, CLIC2, CLTB, COBL, COL11A1, COL13A1, COL18A1, COL1A1, COL5A3, COX17, CRELD2, CSF1R, CSNK1G2, CTPS1, CTSA, CTSZ, DAB2, DCLK1, DDR2, DDX10, DESI1, DHRS2, DLK2, DPYSL5, DUSP5, E2F1, EDNRA, EIF3A, EIF5, ENO1, ENOPH1, ENPEP, EPCAM, ERBB3, ERCC5, EREG, ESCO2, EXOSC5, EXOSC8, F11R, FIRRM, FUT1, FYB1, FZD10, G0S2, GADD45A, GAPVD1, GAS2L3, GCOM1, GEM, GHRL, GLS, GNB1, GOLGA3, GPM6B, GPR119, GRM1, GRN, GSN, GSTA4, H2AX, H3-3B, HACD1, HAND2, HCFC1, HDGF, HMGB2, HS3ST3B1, HSD11B1, HSP90AB1, ID4, IDH3A, IFT43, IL21, IL7, INSIG1, ISG20, ITGA10, ITPKC, ITPRID2, JAM3, JUN, KANK1, KLHL7, KNSTRN, KPNA4, KRT5, LAMP2, LDAH, LEPROTL1, LIN7C, LMO4, LRRC10B, LRRC17, LXN, LY6G5B, LZTFL1, MAFG, MAGT1, MAPKAPK3, MBOAT1, MCRIP2, MED1, MEGF6, MEST, MEX3A, MGAT3, MIA, MICALL2, MMP13, MROH1, MRPL18, MSMO1, MSX2, MYH11, NAA15, NACC1, NBEA, NBR1, NCOA3, NDRG1, NDRG3, NDUFB2, NEK1, NF1, NOTCH2, NOVA1, NPAS1, NPNT, NR2F6, NRN1, NUDT2, NUP155, NUP43, NUP93, OGT, OIP5, OR51Q1, OR7G2, PAM, PARP1, PCCA, PCDH7, PDCD2L, PDCD6, PDE12, PGA3, PHEX, PLAT, PNKP, POLR1C, POLR1F, PPM1B, PPM1F, PPT2, PRDM16, PRKCI, PRPSAP1, PRRX1, PSEN2, PSMB8, PSMD1, PSMD12, PSMF1, PSPC1, PTGER1, PTGER4, PTPRF, PWP1, QDPR, QKI, QSER1, RAN, RBP4, RCN2, RIPOR3, RNASE3, RNF103, RNF144B, RNF152, RNF2, RPGRIP1, RPL37A, RPS6KA4, RSAD1, RUNX1, SAFB, SALL4, SAT1, SCN1B, SDC2, SEMA3B, SEPHS1, SERPINB2, SERPINF1, SERPINF2, SIX1, SKAP1, SLC12A4, SLC25A24, SLC25A51, SLC29A2, SLC35C1, SLC39A3, SLC43A3, SLC68A1, SLC7A1, SLC9A1, SNCA, SNTB2, SNX29, SPARC, SUSD2, SUSD5, SYNJ2, TACC2, TADA3, TANK, TGS1, THADA, TJP3, TLL1, TMEM106C, TMEM109, TMEM132A, TMEM144, TMEM186, TMEM200A, TMEM200C, TMEM243, TMSB15A, TNIP3, TNPO3, TNS1, TOMM20, TOR1AIP1, TOR3A, TPMT, TRAT1, TRIB1, TRIM69, TSPAN1, TXNL4A, UBE2D1, UBE2L6, UHRF1, UROD, VCAN, VPS72, VWA1, WDR72, WDR82, ZBED8, ZFYVE21, ZMAT3, ZMPSTE24, ZNF177, ZNF251, ZNF28, ZNF367, ZNF45, ZNF557
